Paper: PMC10965442
Gene lists read by software from the paper's tables and supplementary files (Rummagene). Names were converted to human gene symbols, whatever the organism studied; row order is not kept.

Column: 43018_2023_690_MOESM5_ESM.xlsx-Figure_3A-Gene
Genes (13): CCR7, CD69, CD101, SELL, S1PR1, PDCD1, IL10, PRDM1, ITGAE, CXCR6, CRTAM, KLF2, ZNF683

Column: 43018_2023_690_MOESM5_ESM.xlsx-Figure_3C-Gene
Genes (12): IRF4, TIGIT, LAG3, BATF, NR4A1, TOX, CTLA4, BCL6, TCF7, HAVCR2, EOMES, CD38

Column: 43018_2023_690_MOESM6_ESM.xlsx-Figure_4A-Gene
Genes (14): NCR1, GZMB, KLRK1, NCR2, GZMH, TNF, IL21, GNLY, IFNG, GZMK, NCR3, FASLG, PRF1, IL17A
